Paper: PMC11463072
Gene lists read by software from the paper's tables and supplementary files (Rummagene). Names were converted to human gene symbols, whatever the organism studied; row order is not kept.

Column: CAS-115-2853.nxml-TABLE_1-Mucins
Genes (13): MUC1, MUC12, MUC13, MUC15, MUC16, MUC17, MUC2, MUC4, MUC5AC, MUC5B, MUC6, MUC7, MUC8
